Paper: PMC8185449
Gene lists read by software from the paper's tables and supplementary files (Rummagene). Names were converted to human gene symbols, whatever the organism studied; row order is not kept.

Column: mmc4.xlsx-DownReg_Pathways_GO-Unnamed_20
Caption: of upregulated transcripts from the X2-MTGLow-LFSC cells compared with corresponding HFSC cells. See also **Table S3**  Table S3. X2_MTG_low HFSC vs LFSC
Genes (64): GATM CDC20 MCM8 MCM2 CROCC DOK3 FBN2 ACY1 SLC44A4 PMS1 EXO1 ATP7B KIF15 CDK1 NTRK2 BIN1 ANO7 CKAP5 CCNB1 DPYD FLOT1 PAX5 MCM10 H2AJ RAD51 TRPA1 LAMB1 RGN RER1 TLK2 PARP1 CDKL3 ECI2 EEPD1 TOP2B VWA2 GRIK4 RTEL1 ESPL1 CDT1 GLIPR2 CHD1L VIT EPHX4 MSH6 CLSPN MCM3 ZAN TRAF5 CENPE PRC1 TEP1 CMA1 FLNA NUP214 CDC6 LAMC1 ACSS3 MSH2 MOCS1 WDHD1 AGAP4 SPTBN1 DCTN1
